Paper: PMC7823074 (part 2 of 7)
Gene lists read by software from the paper's tables and supplementary files (Rummagene). Names were converted to human gene symbols, whatever the organism studied; row order is not kept.

Column: ciaa751_suppl_supplementary_table_3.xlsx-Up-reg_in_DM-TB-Ensembl_ID
Caption: response to TB and that this effect is already present in individuals with IH. **Supplementary Table 3**  Click here for additional data file
Genes (1468): DNPEP, NKIRAS1, MCTS1, NDUFS7, YWHAE, SELENOH, PHTF1, C1GALT1C1, TNFSF13, IL1RN, OAT, SLC4A2, MYL12A, VDAC3, PTPA, ARHGAP6, CARS2, C1QC, H2AC6, COX5B, SLC71A2, ZMYND15, STMP1, FCGR1A, C14orf119, STRAP, CD300E, SLC25A6, SPTSSA, THOC5, RNF208, ACOT8, RAB34, H2BC4, SF3B5, MCEMP1, MMD, CTNNAL1, TMEM106A, PGRMC1, TP53I3, PSMD6, RNF135, NUDT16, FAM241A, MAOB, OSCAR, RAB6B, ABCC3, GPN3, MYOF, LY86, TXN, IL27, EIF1B, MPZ, SELL, ANXA3, TMLHE, HLA-DRA, TRIP6, CGAS, POLR2J, MR1, EMC2, SEC61B, ZNF787, S100A6, FZD5, EMILIN2, HADHB, NT5DC2, LIMK1, MSRB1, CD274, LDHA, STARD3, SNX3, MYL12B, SAMD14, COQ5, GAS6, RAB13, SLC35B3, FAS, ADAM9, GRAMD1A, TIMM10, CORO1B, KCNN3, SLC40A1, C5, ASGR1, CDK5RAP2, CD44, HLA-C, MTX1, COPB2, TBXA2R, GRB10, SAMD4A, ZKSCAN7, MAD2L1BP, FLOT1, SLC25A20, PRKAG1, EGFL7, GNG5, ACOT9, NOL3, SIAH2, ZNF438, MFF, TAP1, TMSB10, TMEM219, TMED9, IFITM1, CAPG, SLC25A5, SERPINB1, SMPDL3A, MNDA, MAP3K20, ZNF784, MRPS18A, ATP6V1H, SQOR, SHKBP1, PARP9, STAC3, CUL1, POLR2C, FUCA2, PARP10, TMEM44, TMEM229B, N4BP2L1, MED8, YPEL4, P2RX1, IL18R1, TRAFD1, SH3TC2, ITPKC, EPN1, SNX20, AMFR, FBXO6, DDX60, CXCL5, PSTPIP2, SLC35B1, TOM1, STN1, CTDSPL, CD59, GRINA, APBA3, CASP5, EPSTI1, RFC2, SHROOM1, SLC39A1, NAGA, MALSU1, TRIM21, ZMAT5, CYBA, MYLK, P2RY14, DHRS12, MTMR11, ATP1B3, ATXN7L3, CLEC1B, APOL4, PTPN2, IL1B, EXOSC4, FCER1G, ANKRD9, DNAJC7, NFE2L2, TYMP, TLDC2, AGTRAP, PSMA7, DAD1, GALNT14, CMTM5, MSRB2, ZDHHC3, PRDX3, EIF5A, ACVRL1, FTH1, SLC6A19, WDFY1, NDUFS4, TAPBP, C1QB, SMCO4, SDHB, SHROOM4, UBE2E2, ATP5PB, PROS1, F13A1, SERPING1, ETV6, PANK2, TLR7, RUFY4, ATP6V1C1, ANXA5, DRC4, VSIG10, EPB41L3, RAB43, NRN1, PKM, IFIT3, PARP14, OGFR, FBXL19, C5orf15, CASP10, GPR137, TMEM60, NFKBIE, PF4, CDKN2D, MST1, TMEM140, CTSZ, MGAT4B, GPAA1, OLFML2B, RHBDF2, RGS3, PGD, UBE2E1, IFI16, OPRL1, PARVG, FFAR2, FUT7, SIL1, MORF4L1, PTDSS2, FGF13, GNS, TBC1D2, LRG1, CTSH, APOL1, CAMP, GBA1, UROD, ST14, FERRY3, AUP1, KCNE1, RELB, C18orf21, HDAC4, CHMP1A, STEEP1, DERA, IL12RB1, TPI1, TREML1, GMNN, KCNMA1, EFEMP2, TRAPPC3, SLC9A9, BTN3A1, ISCA2, MAFG, CLASRP, PGS1, H1-2, SP140, CREB3, SETD7, DNAH17, CAV2, SOCS3, C19orf38, CD38, PRKAR1B, CNIH1, ANKRD22, BMAL2, GRAMD1B, PPARG, SPG21, BTN2A2, GIMAP4, HK3, DCTN2, IRF1, EMC7, NDUFB9, ATF3, KREMEN1, RIPK2, NDUFB5, BEX3, TNFAIP1, SRSF9, TKT, PLGRKT, ZBTB7B, KPTN, FKBP1A, TDRP, TIPE2, RAB8A, TMT1B, RRAGA, CLEC12A, SYT15, FAM89A, TMEM150B, CNBP, SRA1, CD53, COL17A1, RHOBTB1, LIMK2, EFNA4, GAPDH, DNAJC5, S100A9, VAMP5, TINF2, HSD17B11, MARCHF2, ARPC1B, PSME2, PTPN1, PHF11, TNFRSF10D, DCAF11, ACSS2, CALHM6, RUSC2, ASPRV1, SLC26A6, MDK, DEGS1, CDKN2C, TRIP4, IGF2BP3, PGAM1, CLTA, DDAH2, AQP10, TNFSF10, GALNT2, IFI44, STOML1, GALK1, MMRN1, TOR3A, UGP2, KCNMB1, ADPRH, C1orf198, DMAC2, HOMER3, MGST1, FGL2, HCAR3, HSD3B7, RPS6KA4, ARPC1A, MYL9, JOSD2, MAP3K11, JUNB, ISG20, CLCN7, C4orf36, LIPM, RAB1A, CTTN, KCMF1, MARCHF1, CDKN1A, MXD3, BATF2, FAM120AOS, GRIPAP1, CTSA, SRD5A1, NR1H3, COX8A, POC1A, ZC3H3, TRIM25, TXNDC5, SNRPB2, NT5M, MOB1A, PLAAT4, H3C4, HEBP1, H2BC11, MRPL52, IL18, ABHD16B, DERL3, BCL2L2, SAT1, ACSL1, LMAN2, TRAF7, COA6, TMEM255B, GADD45A, UBE2J2, CHCHD5, LGALS3BP, ZNF622, PCBP1, COASY, ELMOD3, CD86, MPO, FCGR2A, SLC16A3, NANS, GLTP, H3-5, MLX, WARS1, PTGR1, ALDH1A1, NLRC5, DRAM1, COMMD9, HNRNPH2, AP3S1, TESK2, PCBD1, H2BC12, HBD, SERTAD1, OPLAH, CBR1, RNF213, HLA-A, HCAR2, KYNU, ETFDH, CCRL2, MSR1, KCNE5, SAMSN1, DDX49, NMI, LEMD2, CLEC4D, HGD, GRIN3A, PYCARD, SCAND1, TMA7B, DNAJC15, IGSF6, MUC1, NETO2, DTNBP1, CMTM3, RNF7, HLX, RAB32, STAT1, BCKDK, MAFB, MTHFD2, IRF2, HLA-E, CASP4, JAK2, SLITRK4, ECHDC3, PF4V1, PRPS2, CACFD1, TMEM208, PFDN2, NUDT22, SCCPDH, ATP6V1F, KDELR1, ATP5PF, NMNAT1, BCL2A1, RER1, LTBR, IL15RA, KLHDC8B, ITGB5, LILRA5, DDX60L, ATOX1, UBE2S, SPATS2L, RNF13, PSMC1, SLC1A3, MRPL23, AHCY, TNFAIP6, HEXB, TPMT, AQP1, TRIM69, SHTN1, VRK2, GAS7, LRRFIP2, IDH1, CHPT1, SUMO1, METTL22, DHRS9, LIPA, CORIN, LAMTOR1, NDUFS5, ATG7, CUEDC2, CCR1, RPP25L, FGD2, ZBP1, SOCS1, FBXW5, PSMB6, NICN1, HEXD, ARPC3, CHMP2B, MPDU1, QPCT, AIM2, SLC37A1, PIM2, IFI30, STX18, MFSD11, MED11, DCUN1D3, LTF, MAP2K2, HSBP1, TMED1, NOAZFP, GALM, IL10RB, HLA-DRB5, BST1, CYRIB, PPCS, GRN, ERP44, AGPAT2, NARF, SPCS1, PRDX4, TGFB1I1, XRN1, FCN1, TXNDC12, ISG15, PDK3, TFEC, PCK2, C3orf38, SLC25A19, RFXANK, C3AR1, HLA-DMB, NAGK, POMP, VIL1, ADPRS, GAS2L1, HFE, WSB1, PROK2, CIMAP1B, FUOM, PRKAR2B, BECN1, SYF2, ABCA7, UBE2L6, WDR13, HHEX, P2RX7, CD99L2, SNF8, MFSD1, B3GALT4, AP2S1, LONRF3, IGFLR1, CARS1, CNGB1, MOV10, RALB, SDC3, PNPLA6, XK, CETP, SLC66A2, BLVRA, ASGR2, AANAT, UBE2D1, RNF149, MIIP, SMARCD3, RNF114, TNNT1, GMFG, S100A12, RASSF4, HES6, EFCAB12, CCDC71L, GDE1, MT2A, KIF1C, SNX1, XAF1, CHMP6, SLC25A28, OLFM4, LILRB1, RNF130, CD300C, DENND1A, HMGB3, SLC39A3, INPPL1, IRAK2, STAT5A, STX4, SNRNP35, TXNDC17, SAP30, TNIP2, COA3, RCN1, NACA, RAB5IF, PTPRN, CLIC1, E2F1, NDUFB6, BTN3A3, GSTO1, HLA-B, ACP2, KCNK13, FXYD6, MAPK14, ROPN1L, LTB4R, PYCR1, SAMD9L, PRMT5, PLBD1, ERP29, PTGS1, ITPRIPL2, PRCP, SRP54, NCF1, SEPTIN4, FLVCR2, ACTR10, VPS25, PPT1, ZNF524, FBP1, KLHDC8A, COX5A, GABARAPL2, SEC11A, RBCK1, DNAJC1, MYL5, LHFPL2, HCCS, CRYM, MCRIP2, ACADS, SUMF1, NT5C3A, GBP3, ERFE, IFNGR2, PTTG1IP, SMIM30, PYM1, CEP162, H4C8, RFX5, ERI1, NBN, NBEAL2, EIF4H, CSTA, ELOVL7, IGHMBP2, RAB20, SFT2D1, RGS19, GRIP1, SLC4A1AP, NKIRAS2, MAD2L2, KCND1, STX8, NDUFAF1, VAPA, NRGN, ATP5F1A, CMAS, KLHDC7B, TMC4, ATP5F1B, CES2, HLA-DPB1, BEND7, SDF2L1, MRPS5, RHOT1, CLEC6A, PLIN3, LTAP1, DPH3, CTSB, LILRB4, PHF23, SSU72, DSE, MVB12A, RIGI, PNP, GPBAR1, PCSK6, SMIM26, C16orf86, DESI1, FURIN, ST3GAL2, OAF, LPCAT2, SUMO2, COX6A1, MPG, TRPV4, TCIRG1, PEF1, PLA2G4A, OAS1, TBKBP1, IRF7, TGM2, TRIM38, CYREN, TAP2, BAK1, TPST2, ATP6V0E1, EMC9, GLRX, NDUFS6, TMEM205, SAT2, SDC1, G0S2, OS9, MANBAL, SLC25A22, IL15, ROMO1, C1QA, EDEM2, JAM3, VTI1B, TSPO, CMBL, DLG4, PLEKHO1, MGAT1, MICB, DYNLT1, TOR1A, MS4A4A, ATP5F1E, RTF2, MCUB, ITGA2B, LPCAT3, STK11, PSMG2, BATF, SYNGR2, LAP3, GPANK1, TRIM7, AIF1, GBP5, SRGN, KIAA1958, DHRS7B, GALNS, STAB1, PRADC1, OSTF1, UBTD1, PBDC1, H3-3B, TNFRSF14, CALCOCO2, ATP6V1D, SF3B6, SIRT7, HNMT, XTBD1, MUL1, CTSD, UNC5A, CD33, ACTA2, TMT1A, GMPR2, FAM20A, MRPL44, S100A8, ENSA, FDPS, S1PR3, VCAN, PLXNB3, FIG4, DNASE2, TXNL1, HORMAD1, ACRBP, ATP5MG, NR1H2, ITFG1, ESD, GSDMD, SUCLG1, DUSP23, HMGCL, HM13, TMEM80, SLAMF8, PDE6D, PLPBP, KCNJ15, PSMC2, CARD6, KIAA0930, SMOX, CD151, HLA-DRB1, CCR2, HPCAL1, SMTNL1, LACTB, BST2, GPER1, PRTN3, MILR1, GBP1, TCTA, LAPTM4A, UQCR10, FSTL3, MCMBP, ADAP2, NEU1, PPBP, SERP1, PARP3, PSMB9, TSPAN17, MTARC1, ECI1, HAUS4, TRIM56, VSIG4, STX10, LRRC59, UBE2D3, SPARC, UPP1, SCYL3, NOD2, SLC35F6, CALD1, PLAC8, IGFBP2, LAIR1, CTSS, TFPI, EIF3M, SRBD1, TBC1D2B, TNNT3, CWC15, DRD4, ADGRE1, NPC2, TYROBP, LGALS8, CDS2, ACADVL, RNF181, PRKAB1, EIF4E3, NSL1, SPOCD1, PSMB10, SSB, TBCA, DNAJC4, DRAM2, SPATC1, IRF5, H2BC18, MAP2K6, HSF1, LAT2, CDH23, CDHR5, GPR141, AKR1A1, PDCD1LG2, SNX6, JMJD6, RMI2, CD36, SERTAD3, LOC124904411, CASP7, SDHC, CD1D, MYDGF, CARD16, EIF4EBP1, ZNF672, OXTR, SAMHD1, ASPHD2, AIG1, SLC50A1, CTDNEP1, KARS1, SLC49A3, SPINT2, DTX3L, MITD1, XXYLT1, TMEM38A, MVP, NUCB1, CIRSR, RHAG, GLIPR2, PPA1, PSMB1, GP6, TMEM268, GBGT1, PML, B2M, SRP14, HSF4, STOM, CINP, TFPT, SH3GLB1, TAPBPL, PUS3, CCDC69, PEAR1, ESAM, SWI5, IFITM3, IFI35, CNIH4, SHE, SOWAHD, CYBB, H2BC21, CYB5R1, SPHK1, RGL4, IGBP1, JAK3, TMEM183A, SPIDR, LRPAP1, MMADHC, CD300A, TMUB2, SCN1B, POLB, LYPD5, RNASEK, OTULINL, ZNF513, NIT1, FOLR2, LEPROT, ADCY3, ITGA7, FEZ2, AGPAT3, SCPEP1, RTN2, IFI6, CD48, SHISA5, TLR5, MAX, CCDC17, CKLF, TBL2, C2, FLOT2, ETV7, C1orf162, SCO1, NLRC4, MARCHF3, H2AJ, TCN2, EIF1, GASK1B, LMNB1, SIAE, SIGLEC15, MRPL14, MED18, LOXL1, CEL, NUB1, IRAK1, TMEM70, APOL2, GM2A, ORMDL2, CD300LF, CPVL, CYP27A1, ARMH1, ARPC5, NIPSNAP3A, H2AC11, NDUFAF3, GDI2, ZNHIT1, CTIF, AGFG1, MLKL, ARF4, H2BC5, GTF2E2, KLF4, CYTH4, RSPH9, IFNAR2, TRIM22, SLC22A16, UQCRC1, DISC1, YIPF1, RAB24, ABLIM3, APH1A, MARCHF5, PRELID1, ENTPD6, AP5B1, UBE2F, TAF12, GIMAP2, TMEM40, TMSB4X, MPIG6B, VAMP3, TMED2, LRRC61, MTMR14, FAM110B, CREG1, GBP4, CD40, PAIP2, SPPL2A, TOMM40L, PIM3, MRPL36, CLU, UBE2M, CIITA, STK3, SLC2A5, P2RY12, NEXN, DUSP3, RAPGEF3, ABCD1, POLE4, LYSMD2, NKAP, PTK2, TSPAN9, SELP, HSPA6, APOL6, ARL8B, FES, TMEM11, EIF4EBP3, SYP, ATP1B2, PFDN6, CNDP2, UBE2A, RAB39A, ST3GAL4, FERMT3, ZDHHC19, SZRD1, ITIH1, DNASE1L1, TBC1D8, GADD45G, LAMC1, AP1S1, NFKB2, TK2, CTSL, TIFA, ARSA, CCDC28A, PLSCR1, WASHC3, CMTR1, IFNAR1, MPLKIP, TOR4A, FLT3, SAP18, UBA7, GNA15, HTATIP2, LOXL3, HTRA2, AURKAIP1, TDRD9, PARK7, NAPA, SCIMP, IL31RA, DNAJA1, STAT2, CYB561, ARLN, TMEM101, SLC27A3, SDF2, MICALL1, TPM1, PLOD2, ZBTB22, MS4A6A, H2AC13, NIBAN2, ICAM1, DAPP1, SNX2, PSME1, LTBP1, ODAD3, CLEC1A, RPS9, PHETA2, RTRAF, RABAC1, PCMT1, PRRG4, ALDH2, CSRNP1, HP, PCP2, CC2D2A, RGS16, MCTP1, CDCP1, LYRM1, PLCD3, NDUFA1, MSL3, LMO2, FBXL5, C12orf76, THOC7, HGF, DAP, GADD45B, DNASE1L2, PTCRA, TMEM179B, ZDHHC12, APOL3, SLC2A6, CEACAM3, TCN1, PRDX1, TFDP1, PFKFB3, ATF5, HK1, UBE2L3, AK4, PTGES3, TMEM158, LRMDA, SUPT4H1, MRPL28, WSB2, UBXN11, HOOK2, SDHAF2, CYBC1, GLA, BRK1, PGK1, DYNLL1, VPS9D1, LY6E, CEACAM1, GABARAP, ADM, MPC2, MTG2, YIF1B, TASL, PLEKHM2, CREM, NTNG2, PCYT1B, CHMP5, ARRB2, CD63, ITGAM, TTC1, WASF1, PSMB4, ME2, C2orf68, PSMB8, STX11, LARP1, MYBPC3, KCNQ1, SORT1, GTF2B, SESTD1, MICU1, PDCD6, EHD3, BRI3, BLOC1S1, LGALS3, PSD, NDUFB3, CCDC149, BCL3, SMIM5, RELT, SLC46A2, XPNPEP1, COMMD5, TMEM59, GTF2A2, LAMTOR5, CXCL10, CACNA1E, NPLOC4, CD14, GGH, PPM1M, UQCRFS1, TNFSF13B, BTBD19, GBP2, ATG3, MZB1, CNTLN, IL17RC, DOK1, MMP8, CLEC5A, GP9, METTL9, BMX, HPSE, NDUFS2, C1orf226, SRP19, INSL3, CHST8, PSMB5, MAPKAP1, SNX12, GCH1, GPR27, ZFTRAF1, SBNO2, CLIC4, SLC43A3, SPATA2L, EXOC3L1, CLDN7, PSMB2, LDAF1, RNF185, SEPHS2, SH3BP2, SELENOF, ERLIN1, SLC22A4, DDIAS, GNPAT, EIF2S2, LYZ, SGIP1, APBB3, PHYKPL, UBAC2, JTB, HPD, NAMPT, SLC7A7, NAGPA, MARCO, AKIRIN2, LAMTOR2, FRMD3, ATP6V1E1, TJP2, GK, ADAMTS2, GSTK1, TXNL4B, CLCN5, CDC26, ACSL5, HLA-DPA1, NUPR1, MRPL33, UGCG, ABHD8, ZGLP1, TNS3, SIGLEC16, UQCRC2, PPA2, GNA11, RFNG, MYPOP, CASP1, IFIH1, DECR1, RTP4, LYPLA1, SCARB2, SECTM1, SNAPIN, RETN, PUDP, JKAMP, HLA-DMA, STX12, NGFR, GHITM, FZD2, GBP6, NASP, SLC26A8, LTA4H, ALOX12, DRC8, AIFM3, MBD2, DRAP1, FAM20C, RGMA, HLA-F, OSM, GSR, COX17, PLEK, CLEC11A, SLC68A1, GPR84, LRP1, TNIP1, CDK5, SLC6A12, RRAS, LSM10, DHRS13, NDUFA8, VNN2, ZNF385D, CRADD, SH3BGRL2, SEZ6, ITGB3, PIK3AP1, PSMA4, ETFA, FFAR3, IL10, NECAP2, UFD1, NUBP1, ZC3H12A, TIMMDC1, ZNF385A, TMEM79, FAM32A, FANCA, TMED3, LILRA6, ZNF394, P4HA1, EGF, ISOC2, PSMA5, USF1, LCN2, GYG1, TMEM144, SCARF1, GNG11, NOP10

Column: ciaa751_suppl_supplementary_table_3.xlsx-Up-reg_in_DM-TB-Gene_Symbol
Caption: response to TB and that this effect is already present in individuals with IH. **Supplementary Table 3**  Click here for additional data file
Genes (1481): GPER1, SNF8, LILRB1, ATP5F1B, FTH1, MT2A, RUFY4, DRC4, NBN, MICU1, C1orf198, YIF1B, MXD3, RNF149, CASP5, LHFPL2, CTSL, GBP6, ATP5PF, ARF4, ST14, NAMPT, H2AC11, P2RY14, VRK2, EDEM2, LIMK1, TNS3, SEC22B, NUDT16, ZDHHC12, PSMA4, UBE2F, PF4V1, SUMF1, MLKL, PTGS1, PYCARD, TMEM268, BTN3A1, SIL1, NFKB2, DNAJC15, IRF7, SPCS1, PIM3, LAIR1, CYRIB, TMEM144, ABCA7, GMFG, LGALS8, IL1RN, GTF2A2, SIAH2, SHKBP1, PSMB8, ERFE, NECAP2, NRN1, SCARF1, H3C10, TXNDC5, PLOD2, DRD4, PCP2, UQCRFS1, EFEMP2, ATP6V0E1, AIM2, FCGR2A, PRADC1, GSTK1, CASP10, TMLHE, XK, HFE, CD151, PUS3, TMEM208, ZBP1, BCL2A1, SDF2L1, CTNNAL1, ST3GAL4, CD36, COA3, NDUFB5, RUSC2, CNIH1, PSMA5, ITPRIPL2, NUDT18, SLC35F6, NACA, S1PR3, CASP7, ARPC5, AGTRAP, TDRD9, RHOT1, ABLIM3, WASF1, GADD45A, FCGR1A, SAP18, NUCB1, TRIM56, SNX6, ADAP2, TCTA, HLA-DPB1, LCN2, DYNLL1, C4orf36, TCN2, NT5DC2, OLFML2B, VTI1B, GDI2, SRP54, COX5B, UROD, IRAK2, SLC35B3, CD48, PKM, SLC6A12, ZNF385D, DAPP1, DOK1, ACOT9, CNDP2, SQOR, CPVL, STEEP1, H3-3B, SUCLG1, ECI1, UBE2L6, NBEAL2, AP5B1, PBDC1, TRAFD1, CEP162, ARHGAP23, PRRG4, FAM110B, PSMB2, EXOC3L1, AGFG1, CARS1, MGST1, DCTN2, FCN1, TMEM60, DNASE2, SPTSSA, DISC1, FLVCR2, NAPA, S100A6, CACFD1, STRAP, RIPK2, MIIP, VAMP3, UBTD1, CETP, PLPBP, RHOBTB1, GCH1, FBXO6, KLHDC7B, SHTN1, TGM2, STK11, C19orf38, MAX, CD53, C5, BEND7, CD14, KCMF1, N4BP2L1, TCIRG1, ELMOD3, MRPL33, MYPOP, HCAR3, FUT7, H1-2, MFF, DHRS13, BLOC1S1, PANK2, CD1D, RNF135, HES6, CTSZ, ELOVL7, PGRMC1, IRF1, KCNE5, SLC66A2, GLA, C14orf119, PTPN1, AMFR, GNG11, NOD2, FERMT3, PFKFB3, TASL, SIGLEC16, ACSS2, DCUN1D3, HADHB, PRKAB1, SF3B6, C18orf21, HK1, TMEM70, AQP1, SLC39A3, TMEM229B, SLC22A16, TXNL1, WARS1, MARCHF1, CEL, MTG2, PRKAG1, UGCG, ARPC1A, STK3, SLC25A20, GALNT2, C1QB, S100A12, TPI1, NASP, MITD1, TPMT, SLC6A19, ATP6V1C1, TNIP2, LAMTOR5, SCCPDH, SLC4A2, TAF12, SYF2, FEZ2, TOR4A, C1QC, ZNF787, PML, TNFSF13B, IFI16, NDUFB3, ZKSCAN7, SEZ6, RIGI, AUP1, RCN1, H2BC18, PLAAT4, HSF4, STAT2, CLEC6A, ODAD3, C1GALT1C1, SLC4A1AP, PPCS, OPLAH, MTMR11, DDX60L, CYBA, CIRSR, SUMO2, OAS1, SPATA2L, CLCN5, LENG9, DDIAS, STX8, FAM20A, CRYM, SPATC1, BST2, GNG5, GAS7, ARSA, SEC61B, SECTM1, PPA1, ANXA5, PDCD1LG2, SNRNP35, PRCP, GALNT14, TMEM158, CD300C, ASPHD2, TFPI, NLRC5, RFX5, FDPS, IFI35, HORMAD1, OAT, ZBTB7B, OSM, IL15RA, PRDX1, ITGB5, PROS1, WDR13, PARP10, PSMB4, OS9, P2RX1, NDUFB9, FIG4, MSRB2, ITGA7, CTIF, PTPRN, CEACAM1, ACADVL, SOWAHD, MAPKAP1, NETO2, CTSH, TBCA, RAB5IF, PLCD3, PHETA2, MYL5, PARP9, PYCR1, PSMC2, FBXW5, FANCA, UBE2J2, ARHGAP6, GSDMD, SMTNL1, EXOSC4, CLEC12A, TNNT3, SLC22A4, CNBP, ITGAM, CTTN, HPD, KCNN3, PIM2, CIMAP1B, SMOX, CYB561, PLEK, HGF, CWC15, KYNU, ORMDL2, CD44, RGS19, DRC8, ADM, VSIG4, LACTB, HK3, PSD, DTNBP1, SLC7A7, ESD, CMAS, NR1H3, NIBAN2, TXN, TSPO, LAMTOR1, NDUFA1, TNFRSF10D, LTA4H, TLDC2, KDELR1, GRIP1, WSB2, ROMO1, ETFDH, CD300LF, RGMA, SLAMF8, ATG7, UPP1, TESK2, RAB32, TMED9, SMIM26, SERP1, LRRFIP2, PSMB9, HBD, DRAM1, PRDX4, CCDC28A, PTTG1IP, SLC39A1, CD86, DHRS12, PNP, IGFLR1, TIMMDC1, EIF5A, GPR137, FAM120AOS, SFT2D1, FAM89A, GTF2B, ISCA2, ATXN7L3, HSD17B11, CGAS, HCAR2, HPSE, SPARC, VPS25, NUBP1, SLC71A2, CDS2, ERP29, PYM1, UNC5A, TXNDC17, C2orf68, CTDNEP1, CLEC1A, NDUFAF3, GRIN3A, ZNF438, FXYD6, ASGR1, GLRX, ANKRD22, SPOCD1, SLC50A1, THOC5, CYB5R1, TBL2, MR1, LEMD2, PRDX3, NICN1, GRINA, SLC25A28, ALDH1A1, GPBAR1, MS4A4A, ZNF672, ITIH1, HSPA6, BRK1, VCAN, ATP6V1F, FOLR2, SMPDL3A, DDX49, FBXL5, NDUFS2, ZMAT5, ZC3H12A, DNPEP, CIITA, NOL3, ABCC3, CDC26, CHCHD5, FGD2, LRRC59, MMADHC, EPB41L3, ERI1, SDHAF2, ATP6V1E1, TMEM59, COPB2, S100A8, COA6, PSME1, STX10, AIFM3, H3C4, PLIN3, NATD1, INSL3, SGIP1, MED8, MCUB, CREB3, SAMHD1, SPIDR, GNA11, NCAPH2, SLC2A5, RAB8A, PGK1, TRIM25, CLDN7, TCN1, SCARB2, MALSU1, IGF2BP3, MCEMP1, STMP1, NEU1, MFSD1, LDHA, RGS3, HDAC4, HLA-E, ATOX1, LRG1, AKIRIN2, UBE2L3, ITGB3, TOMM40L, CTSA, NGFR, NT5M, ATP5F1E, GSR, VSIG10, STX12, MPC2, SERPING1, STX4, DUSP23, RNF181, TAP2, RFC2, MZB1, AP3S1, CD38, MYL9, COMMD5, TOR3A, STARD3, FAS, CDK5, CAV2, PSMB10, AQP10, KREMEN1, IL18R1, RNF185, NR1H2, IFNGR2, ACVRL1, HEXD, SNRPB2, UQCRC2, PSMB5, CTDSPL, SCAND1, CBR1, TAPBPL, SAT1, OSTF1, GRN, SAMD4A, PARVG, VIL1, GBA1, MAFG, CYP27A1, SDHC, APBA3, EGF, MRPS5, LEPROT, KLHDC8A, NFKBIE, SELP, NPC2, SAP30, RELB, STAT5A, SRD5A1, IRF5, RTF2, MAOB, C12orf76, LARP1, XAF1, MNDA, TBC1D2B, BMX, PNPLA6, JOSD2, LTB4R, CD99L2, ETFA, EIF1, SLC68A1, TMED1, XXYLT1, CLEC11A, SH3BP2, MPLKIP, FKBP1A, UQCR10, ARLN, SNX2, ZDHHC3, HLX, UQCRC1, IGBP1, TIMM10, NKIRAS2, PRELID1, ADPRH, CTSS, STOM, CORO1B, CSTA, TRAPPC3, TBXA2R, COX6A1, MYL12B, UBXN11, UBE2A, DRAM2, APBB3, ATP6V1H, ZDHHC19, CTSB, ISOC2, PIK3AP1, CHMP6, RNF114, APOL4, MTARC1, PFDN2, LIMK2, TDRP, DRAP1, SPATS2L, ARPC1B, SIAE, LAMTOR2, SPG21, GBGT1, CDKN1A, H4C4, MCRIP2, EIF3M, HSBP1, RALB, BST1, CINP, LTBP1, NT5C3A, CYBB, NDUFAF1, GALNS, CHST8, PLSCR1, IFITM1, NIT1, HLA-DRA, TMEM11, KLF4, VAPA, CNTLN, SAMD14, IGFBP2, DCAF11, PLEKHO1, SDC1, DTX3L, CLASRP, MARCHF3, CDH23, AP1S1, KCND1, SP140, PCK2, MSRB1, SLC25A6, COL17A1, ZNHIT1, EFNA4, QPCT, HM13, CALCOCO2, RNASEK, ACADS, NFE2L2, LTAP1, CALD1, CACNA1E, G0S2, LOXL3, SCO1, LRRC61, ZMYND15, PSME2, SELENOF, CUEDC2, SNX1, STAB1, CCR2, HCCS, C1orf162, GNPAT, OXTR, PLGRKT, GAS6, METTL9, ECHDC3, BCKDK, MARCHF5, CES2, RAPGEF3, CCR1, CARD16, ISG15, COX8A, PHF11, CNIH4, RFNG, BRI3, SZRD1, GYG1, POLR2C, DNAJC1, HLA-DRB5, TNIP1, JMJD6, TMEM140, CLIC4, TOR1A, FERRY3, TBC1D8, MVB12A, KPTN, MYOF, UBA7, ACSL1, KCNQ1, HLA-B, EFCAB12, CMTR1, GPR84, ZNF513, TIPE2, LONRF3, MRPS18A, BATF, CLIC1, PCSK6, ZC3H3, PSMB1, P4HA1, APOL6, ALOX12, SLC25A19, TMEM79, CDKN2C, USF1, EIF4EBP1, NANS, NARF, MGAT1, SLC2A6, TMEM255B, RTN2, KIAA1958, KCNJ15, H3-5, COMMD9, UFD1, ASGR2, THOC7, MUL1, DESI1, SPHK1, EIF4E3, ANKRD9, SHE, LYZ, GRB10, MAP3K20, RNF7, WASHC3, AKR1A1, CYREN, UBE2M, SORT1, IL10RB, TFEC, RTP4, PARP14, MS4A6A, CXCL10, CDKN2D, TREML1, PSMD6, TINF2, MAP3K11, C1orf226, KLHDC8B, HMGB3, HLA-DRB1, NDUFS4, MRPL14, NIPSNAP3A, NOL12, DERL3, IFNAR2, AIF1, GHITM, SLC49A3, KCNMB1, OLFM4, SAMSN1, PSMC1, FCAR, CSRNP1, TPM1, TJP2, TMSB10, GALK1, HGD, TRIM22, OAF, PSMG2, DLG4, ETV7, SLITRK4, SYP, RPS9, LYSMD2, PTPA, MYDGF, NLRC4, LTBR, GBP3, TOM1, RRAS, CDHR5, PPBP, SMARCD3, GRAMD1B, CMTM3, EIF2S2, FFAR3, SHISA5, CHPT1, KARS1, MSR1, JUNB, LMNB1, IRF2, FBP1, MST1, FBXL19, MYLK, ALDH2, KCNK13, UBE2D3, SWI5, CORIN, FZD2, MGAT4B, NUDT22, SCO2, PEF1, UBE2E2, SCN1B, LMAN2, SRP19, NDUFS7, MTX1, DSE, GPN3, IFI30, ME2, NEXN, IL12RB1, GAS2L1, GLTP, KIAA0930, EMILIN2, SDHB, RFXANK, NUPR1, ARRB2, SERTAD3, YWHAE, GPR27, TMSB4X, VPS9D1, DPH3, BMAL2, APH1A, UBE2E1, STN1, SEPTIN4, VAMP5, RAB20, MCMBP, FGF13, SOCS3, GK, CYFIP1, CALHM6, COX17, EIF1B, RABAC1, AURKAIP1, ASPRV1, TMEM205, CUL1, OPRL1, HTATIP2, DNAJA1, PCMT1, GABARAP, IL10, CD300A, TMT1B, CDCP1, ITFG1, EGFL7, CCDC71L, BATF2, NRGN, TRIP6, NMI, STOML1, TMEM80, EIF4EBP3, DEGS1, H4C8, WSB1, PTK2, BTN2A2, GPANK1, SEPHS2, C16orf86, PRKAR1B, TMED2, IFIH1, CYBC1, PF4, OSCAR, IFNAR1, ZNF524, MICALL1, SAMD9L, NOAZFP, TRIM7, MPO, P2RX7, MMP8, DUSP3, RNF13, APOL3, EMC9, JAK3, DHRS7B, PPARG, IRAK1, CKLF, TNNT1, FCER1G, KCNE1, RAB34, TRAF7, GRAMD1A, CD40, TFPT, TBKBP1, RGL4, GLIPR2, RNF208, YPEL4, GNS, MARCO, VDAC3, GBP2, PSMB6, TMEM40, NDUFA8, STX11, CYTH4, SLC37A1, HSF1, MRPL36, ACTR10, H2AC6, TNFRSF14, ATP5F1A, HLA-A, AANAT, HHEX, FUCA2, SHROOM4, ABCD1, CTSD, APOL2, PGS1, ACRBP, LAP3, MICB, MAD2L2, PLXNB3, FGL2, TMEM179B, PARK7, SLC46A2, NAGK, GGH, BAK1, LILRB4, CHMP5, ZNF622, KCNMA1, MSL3, SAT2, ICAM1, TMUB2, SOCS1, PFDN6, RAB1A, SH3BGRL2, RPS6KA4, POLR2J, E2F1, SRSF9, GABARAPL2, CMTM5, MAFB, GDE1, ZGLP1, AIG1, ADAM9, TNFAIP6, SLC43A3, UBAC2, SPPL2A, TNFSF10, ADPRS, HOMER3, IFI6, RTRAF, SYT15, MED18, LMO2, ZNF385A, TXNL4B, RRAGA, ACP2, DNAJC4, PHTF1, DENND1A, S100A9, PPT1, EHD3, LILRA5, NPLOC4, DNAH17, APOL1, LPCAT3, MCTS1, NDUFB6, NDUFS6, CXCL5, ARPC3, NKAP, SLC35B1, PHF23, RMI2, IGSF6, B2M, SLC25A22, H2BC9, LGALS3BP, ANXA3, GADD45B, LTF, IDH1, SMIM30, MCTP1, HNRNPH2, ETV6, CASP4, EMC2, GBP1, TSPAN9, BEX3, TMC4, GBP4, RHBDF2, GIMAP2, GPR141, SLC25A5, CD59, F13A1, LIPA, ITPKC, CD300E, CRADD, SRGN, LRMDA, LGALS3, CASP1, PLBD1, FRMD3, SCYL3, TLR7, HOOK2, BECN1, LOXL1, LILRA6, COQ5, TRIM69, SCIMP, SSU72, PUDP, RBCK1, TYROBP, CCDC69, DERA, ATP1B3, LSM10, XTBD1, SELENOH, STAT1, TMEM150B, LRP1, TAP1, PSMA7, ATG3, DNASE1L2, C3AR1, OGFR, MTHFD2, LAPTM4A, HSD3B7, NUB1, ARMH1, RETN, SLC9A9, ADAMTS2, TPST2, ROPN1L, EMC7, PTPN2, BLVRA, IL27, STAC3, FSTL3, XPNPEP1, LDAF1, HLA-F, CDK5RAP2, IGHMBP2, FAM32A, GASK1B, AGPAT2, TKT, IL1B, UBE2S, DNAJC7, SIRT7, RNF213, LRPAP1, GIMAP4, ACOT8, ENSA, UGP2, ENTPD6, CLEC4D, ATP5MG, POC1A, GSTO1, MAP2K2, MAPK14, NOP10, TMEM38A, DDX60, LY6E, PTDSS2, DYNLT1, RELT, POMP, LPCAT2, TRIP4, IFITM3, GADD45G, CMBL, CNGB1, FLT3, COASY, PHYKPL, GALM, RNF130, WDFY1, SNX3, ESAM, FURIN, NAGA, EIF4H, MPDU1, MPIG6B, DHRS9, HLA-C, FFAR2, P2RY12, EPN1, CD63, ABHD16B, TRIM21, SNAPIN, PARP3, GP9, TIFA, SCPEP1, PCBD1, PLA2G4A, SH3GLB1, PRPS2, PAIP2, DAP, ADCY3, YIPF1, POLE4, IL31RA, GM2A, TNFAIP1, CLCN7, SERTAD1, HLA-DMA, PGD, PLAC8, H2BC12, PPM1M, MRPL28, COX5A, ATF5, SELL, OTULINL, JAK2, TMED3, HTRA2, SNX12, H2AJ, SLC26A8, PDK3, SUMO1, CAPG, FZD5, SSB, PRMT5, SDF2, RAB6B, B3GALT4, FLOT2, RPP25L, NKIRAS1, GAPDH, SYNGR2, MORF4L1, PCBP1, NSL1, GMNN, MMD, PRTN3, SLC16A3, VNN2, PDE6D, SH3TC2, SIGLEC15, NDUFS5, IL18, C2, NMNAT1, CCRL2, SDC3, LYRM1, NCF1, SMIM5, UBE2D1, RHAG, CCDC17, ST3GAL2, PRICKLE4, PPA2, MED11, AHCY, MRPL23, SEC11A, METTL22, HLA-DPA1, BTN3A3, TTC1, CARD6, HEBP1, MAP2K6, PTGES3, CREG1, SLC26A6, MOB1A, ADGRE1, GTF2E2, C1QA, IL17RC, C5orf15, HP, SHROOM1, GPAA1, TGFB1I1, RSPH9, TRPV4, PROK2, CD274, ATP5PB, ABHD8, PTGR1, ZNF784, LIPM, TSPAN17, CLTA, FAM20C, PCYT1B, RASSF4, IL15, MPZ, TAPBP, CLEC1B, AP2S1, SNX20, MOV10, GNA15, GP6, ZNF394, CLU, CARS2, RGS16, PEAR1, CCDC149, SUPT4H1, ATP1B2, TMEM101, MPG, DAD1, MVP, TMEM44, FUOM, DNAJC5, RAB39A, EPSTI1, LY86, LAT2, TFDP1, JAM3, MYBPC3, H2BC21, RAB13, H2AC8, PGAM1, RER1, ITGA2B, SRP14, TXNDC12, PSMB3, STX18, JKAMP, AGPAT3, NAGPA, CC2D2A, SLC27A3, ERP44, ERLIN1, TP53I3, ZBTB22, TMEM183A, POLB, SRA1, SF3B5, INPPL1, MARCHF2, TNFSF13, TLR5, TRIM38, MYL12A, TMEM106A, TBC1D2, ATF3, ZFTRAF1, BCL2L2, CD33, PRKAR2B, BTBD19, HLA-DMB, SESTD1, CAMP, DNASE1L1, DDAH2, SBNO2, C3orf38, H2BC5, RAB43, SERPINB1, MAD2L1BP, TYMP, H2AC13, GBP5, TK2, CREM, MUC1, MTMR14, MRPL52, MBD2, ISG20, XRN1, SRBD1, GRIPAP1, MMRN1, FAM241A, ARL8B, MANBAL, HEXB, PTCRA, LYPLA1, FLOT1, FES, HMGCL, PLEKHM2, LYPD5, MILR1, SETD7, HPCAL1, SLC40A1, CHMP1A, KIF1C, TMT1A, PSTPIP2, AK4, DMAC2, ACTA2, CLEC5A, CHMP2B, GMPR2, SPINT2, SMCO4, JTB, ATP6V1D, LAMC1, IFI44, H2BC11, MRPL44, SLC1A3, HAUS4, MLX, MDK, TMEM219, HNMT, MFSD11, NTNG2, ACSL5, IFIT3, DECR1, CEACAM3, BCL3, RAB24, PDCD6
